Paper: PMC13731051
Source: Rummagene, which extracts columns of genes from supplementary tables. Genes are given as human symbols even where the study used another organism, and not in the table's order.

Column: VCP-55-406-s001.docx-0-Name
Genes (12): CD14 CD163 CD209 CD68 CD80 CD86 FCGR1A FCGR3B ITGB2 LY75 MRC1 MSR1

Column: VCP-55-406-s001.docx-1-Name
Genes (10): CD14 CD209 CD40 CD80 CD83 CD86 ITGAE ITGB2 LY75 MRC1
